Gene lists read by software from the paper's tables and supplementary files (Rummagene). Names were converted to human gene symbols, whatever the organism studied; row order is not kept.

Genes (43): GPX8, FKBP11, HEG1, SEMA6D, PTPRJ, THBD, SEMA5A, COL16A1, LRRC4B, COL1A2, SEMA6B, ECE1, ITGA2, BTN2A1, BST2, DCHS1, COL6A3, VASN, TNFRSF10A, IGSF3, PLXNA3, PLAU, TNFRSF10B, EPCAM, TCOF1, TNFRSF1A, LMAN2, NPR3, ITGA6, NLGN1, C1orf159, ITGB4, CDH4, NLGN4Y, NPR2, BCAM, TNFRSF10D, COL6A2, ITGA4, CLMP, NLGN2, IGSF8, ITGA9
Column: ppat.1004811.s007.xlsx-Table_S3-Gene_names
Caption: Fig 4A and S2 and **S3 Tables**  Cell surface proteome changes in HFF infected with wild-type or deletion strains of HCMV, related to Figs 4 and 5.(XLSX)  Click here for additional data file

Genes (23): THBD, LILRB4, APP, ITGB2, ANO6, ARFGEF1, HLA-C, IGSF3, SLC12A7, AXL, PTPRJ, ITGA5, ITGA7, SDC2, TRPV2, HLA-A, SLC6A8, ADGRA2, IL12RB1, IGF2R, TGOLN2, LRRC4B, PLXDC2
Column: ppat.1004811.s005.xlsx-Table_S1-Gene_Names
Caption: **S1 Table**  Cell surface proteome changes in THP-1 cells stably expressing US2 or US11, compared to control cells, related to Fig 1.(XLSX)  Click here for additional data file

Paper: PMC4397069
